Paper: PMC4868730
Gene lists read by software from the paper's tables and supplementary files (Rummagene). Names were converted to human gene symbols, whatever the organism studied; row order is not kept.

Column: oncotarget-07-5909-s004.xlsx-20150730_ucec_Additional_File_4-Unnamed_2
Caption: identified 13 eSNVs which were significantly associated with prognostic-free survival in endometrial cancer patients (**Supplementary Table 3**)
Genes (10): MEGF8, OGDHL, YEATS2, FBXW7, GTF2I, TP53, PTEN, MORC2, PIK3R1, CHD4

Column: oncotarget-07-5909-s007.xlsx-工作表1-Unnamed_0
Caption: were identified to bind endometrial cancer-relevant altered genes that were associated with somatic mutations (**Supplementary Table 6**)
Genes (14): TSHR, IL2RG, LCK, CMPK1, MMP26, MMP27, TOP2B, VEGFA, MMP17, MMP2, MMP19, MAP2, MMP3, PRKCG

Column: oncotarget-07-5909-s006.xlsx-工作表1-Unnamed_1
Caption: criteria to prioritize each of the 542 eSNVs (Figure 5A, Supplementary Figure 4A–4D and **Supplementary Table 5**)
Genes (274): DDX1, FARP1, C7, NNMT, MUC13, ESR1, MYCBP2, ABI3BP, SUMF2, SYNE2, SDK2, EIF3E, ADAM9, MTOR, SRD5A2, ESRP1, INTS3, PGR, MKI67, ARHGAP35, YEATS2, CDC25A, INAVA, CPAP, EIF2S1, NEO1, MTMR3, CALM1, SORD, ACACA, TACC1, ADD3, ISLR2, RB1, PIKFYVE, CHD4, JAG1, AOC3, ENPP2, AR, KIF11, PALLD, PIK3CA, MYO10, DSP, CD74, TGOLN2, GRK2, POLRMT, DCC, OXCT1, SOX17, DYNC1H1, CCDC6, ATP2C1, APC, TP53, TBC1D14, MAP3K5, CCND1, GON4L, NR3C1, RASA1, PLCG1, ALPK3, NYNRIN, MYBL2, MSN, STAT1, TRAPPC2L, MYH10, DMD, NRP1, SIN3A, ZMIZ1, MUC5B, SDHA, NDST1, MARCKSL1, HSP90AB1, AHNAK2, DHRS7B, ZBBX, CPSF1, RBBP7, ABI1, LRIG1, CKAP5, SPOCK1, PPP1R12B, KLF4, HNRNPA1, MTG1, SEC14L1, MYLK, CENPE, PSME4, PPP2R1A, PTCH2, GRHL1, COL17A1, GNAL, PLEKHG1, MAN2A2, NF1, KLF6, PIK3R1, NAV2, HDLBP, EIF2S2, AP3D1, POGZ, ZAP70, EIF2AK2, EPRS1, MAX, GSPT2, CILP, ZC3H15, DSG3, CD68, MAGED1, ASPM, CAPN13, PTEN, RNF145, PHIP, STAB1, GNAS, UBA1, FKBP9, TNFAIP2, EDC4, ARMC3, PNN, ATF7IP, MPO, NOP56, SGPL1, NEURL4, NONO, CTCF, USP11, PRXL2A, CSNK2A1, SULF1, NGF, USP5, TSC22D1, TPRG1L, RBM25, BRCA2, ADNP, CNOT1, CLU, ACTC1, ASH1L, KDM3A, IPO9, NRP2, SFRP4, SMG1, RPS24, LOXL2, CENPF, KDM3B, PRUNE2, TASOR, MECOM, FKBP10, C1S, UBAP1, LGR4, ATP2A3, VNN1, BAIAP3, PGAP2, SORBS2, LRP1, CSE1L, AMOTL2, MUC4, SH3BP4, LRBA, GBA2, PFKFB2, CAPN2, ARID1A, TTC38, COL6A3, PRPF31, STC1, ANO1, MORC4, GLDC, ALDH1B1, PGAM4, ABI2, ACSL4, DAPK1, CTNNB1, COL12A1, ST6GAL1, CASP8, CUX1, ABCB1, PPFIA2, MYH14, OGDHL, TRANK1, KRAS, IKBKB, RBL1, EFHC1, NETO2, CREM, ITGAM, CSTF2, XPO7, FMN2, CLSTN1, PARP4, KRT6A, NCAPG2, ANP32B, ERAP1, DST, ANP32E, BIRC6, APP, CCDC146, ITIH5, PKHD1L1, CHMP3, SUN1, IGF2R, CAPN6, GTF2I, COL2A1, SYNE1, SYNPO, GLUL, DNMT1, CSDE1, HMCN1, FBXW7, ITGB7, KDM5B, PZP, SLC43A1, LRRN1, ACTN1, BUB1, FCGBP, PLXNA1, SPATS2L, RGPD3, MEGF8, ZNF609, POLE, MUC16, TUSC3, GPRC5A, ITM2C, MLLT3, SIPA1L2, ATM, CAMK2B, NOMO1, LARP1, PAXX, HDAC4, PDXK, UBN1

Column: oncotarget-07-5909-s005.xlsx-工作表1-Unnamed_0
Caption: which contained 129 unique eSNVs (mapped to 109 genes) and 63 unique bimodal genes (**Supplementary Table 4**)
Genes (58): TAS2R5, IL18, ZIC1, MUC5B, EDN3, SRARP, FADD, RNASE4, PKHD1, IGHMBP2, ELAPOR1, CTNND2, CTTN, DNM2, TMEM114, VAMP2, GPR107, TMEM14C, CDH3, SLC47A1, EIF4A3, HNF1A, ZDHHC6, TYW1, ULK2, EPPIN, PCDHA4, TFE3, CFAP107, RAB1B, SLC35A2, LRRC4C, AKAP19, MMP7, STEAP1, ASIC2, CIMIP1, PXK, COG4, LRP4, C4BPB, CPAMD8, B4GALNT4, ADGRG2, LHFPL1, RAB33B, XG, STMP1, SERPINA5, ADAP1, CCNT1, APH1A, PMM1, PRX, YPEL1, CPLX2, C9orf78, DRG1

Column: oncotarget-07-5909-s005.xlsx-工作表1-Unnamed_2
Caption: which contained 129 unique eSNVs (mapped to 109 genes) and 63 unique bimodal genes (**Supplementary Table 4**)
Genes (108): CCDC146, MYH10, FKBP9, CD68, MARCKSL1, ESR1, PIK3CA, IGF2R, MYH14, TRIM2, ZAP70, PKHD1L1, PRXL2A, EIF2S2, PLCG1, TGOLN2, MUC13, RGPD3, MECOM, GLDC, PDXK, SYNPO, EDC4, GSPT2, SPOCK1, CSNK2A1, NYNRIN, CCDC6, MUC4, DSG3, MAX, HDLBP, SORBS2, ITGB7, CAPN6, ATF7IP, CAPN13, CAMK2B, FCGBP, ARHGAP35, SH3BP4, PHIP, ARID1A, RNF145, HNRNPA1, NEO1, INAVA, PSME4, PFKFB2, LRIG1, MKI67, SDHA, CASP8, EIF3E, BAIAP3, APC, COL6A3, ANP32B, DMD, GRHL1, KRT6A, MUC5B, UBA1, CCND1, MAP3K5, UBAP1, FARP1, BUB1, MAGED1, FBXW7, MLLT3, FMN2, ANO1, CHD4, PPFIA2, AHNAK2, ACTC1, KDM5B, KRAS, TPRG1L, TBC1D14, MYCBP2, MYLK, LOXL2, PIK3R1, GNAL, ASPM, TP53, ASPH, PGAM4, HSP90AB1, MUC16, VNN1, ABI1, CD74, USP11, TSC22D1, CSE1L, PPP2R1A, CTCF, CTNNB1, ALPK3, SYNE2, YEATS2, NR3C1, ESRP1, ENPP2, RBL1

Column: oncotarget-07-5909-s002.xlsx-工作表1-Unnamed_1
Caption: trans-acting driver mutational eSNVs significantly correlated with the relative transcript abundances of 1894 genes (**Supplementary Table 1**)
Genes (355): NAV2, ITGB3, TNXB, NRP1, GASK1B, OGDHL, ZBBX, TP53, ANKS1A, SPATS2L, PLXNA1, LRP1, PIKFYVE, MUC4, CD55, FBXW7, C7, RBM15B, CHMP3, SACK1D, ABI1, ZC3H15, NOP56, NRP2, DMD, POLRMT, GNAL, EIF2S1, SGPL1, CSPG4, PGAM4, ABR, CTNNB1, CENPF, TMEM67, PGR, IL2RG, EPRS1, SUN1, LRIG1, RB1, MPO, YEATS2, MUC5B, CAPN2, EEF2, TMPO, ITM2C, PGAP2, PTEN, PAXX, ZMIZ1, SYNE2, GABRE, STAB1, UBN1, OXCT1, MYH10, GSPT2, AFAP1L2, AR, ASH1L, IFITM3, EIF1AX, EIF2S2, HDAC4, CAPN13, LARP1, GRHL1, ADD3, USP5, ITPRID2, SMAD2, ERAP1, FKBP9, TASOR, PIK3R1, ITGB7, OGT, SEC14L1, ZNF609, PLXNA4, STC1, GON4L, NCOR2, CUX1, PTCH2, IGF2R, DSG3, HMCN1, LRRN1, MYOF, TTC38, CENPE, ASPM, CTCF, PPFIA2, SORD, INF2, PLCG1, KLF6, PRUNE2, ERBB2, WWC1, MET, TRIM2, KDM3B, MYH14, NOMO1, FKBP10, MCM3AP, CLU, AOC3, MAGED1, PNN, TACC1, ARID1A, SUMF2, CD68, MKI67, CASP10, TRAF6, ABI3BP, ERBB3, ARHGAP35, PTPRF, CAPN6, NCAPG2, TRIB2, CSNK2A1, CLEC16A, MAN2A2, EIF3E, MYLK, KDM3A, CNOT1, ACSL4, NONO, SDHA, NF1, NR3C1, C1S, JAG1, PIK3CA, KDM2B, HSP90AB1, E2F4, GBA2, ATP2A3, CPSF1, MORC2, MEGF8, ICMT, PDLIM1, BUB1, GTF2I, INTS3, ZAP70, CSE1L, PDZK1IP1, ABCB1, CCND1, GNAS, RPL28, FMN2, SAXO4, NOMO3, ITIH5, PZP, IPO9, KDM5B, DDX1, SPTBN1, CASP8, MTMR3, MTG1, PDXK, MAX, ATF7IP, LRRC41, STAT1, EDC4, NETO2, ATP2C1, COL12A1, CD74, CDC25A, ADAM9, CPAP, UBA1, ALPK3, MTOR, CHD4, USP11, CLSTN1, RASA1, BRCA2, TBC1D14, KCTD1, PALLD, RBM25, SPEN, ANP32E, PSME4, CBX3, ST6GAL1, NOSIP, RGPD3, SIPA1L2, GLDC, ACTN1, FLNA, MARCKSL1, TNFAIP2, CCDC146, DHRS7B, SDK2, ATM, CAPN9, XPO7, ASPH, CKAP5, TRANK1, ACACA, PPP1R12B, MAP3K5, CSTF2, CSDE1, PRXL2A, TSC22D1, ACTC1, ESRP1, MYO10, SH3BP4, AMOTL2, ANKH, POGZ, DSP, ITGAM, TGOLN2, IDS, FREM2, IKBKB, APP, RPS24, EFHC1, CREM, TPRG1L, INAVA, ANO1, TUSC3, TRRAP, ENPP2, SIN3A, ABI2, LRBA, DNMT1, AP3D1, AHNAK2, MYBL2, OBSL1, POLE, VNN1, DGLUCY, PARP4, ARMC3, ISLR2, APC, ESR1, SORBS2, CDH1, ARHGAP23, SULF1, ZDHHC12, KRAS, CILP, KIF11, DST, LOXL2, MSN, NNMT, LGR4, NYNRIN, COL17A1, PHIP, CAMK2B, ABHD4, SLC43A1, COL6A3, RNF145, CALM1, DYNC1H1, MYCBP2, RBL1, RHPN2, MUC13, DCC, NSD1, ALDH1B1, MUC16, CCDC6, GRK2, ANP32B, SYNE1, GPRC5A, CDC27, NDST1, FARP1, HDLBP, SOX17, EIF2AK2, SMG1, SEPTIN9, MORC4, AKAP9, NEURL4, ACTN4, PPP2R1A, PKHD1L1, RALY, URB1, SYNPO, HNRNPA1, RBBP7, BIRC6, FCGBP, SFRP4, CELF2, MLLT3, RDH10, PLEKHG1, HMGB1, PFKFB2, LTBP4, PRPF31, COL2A1, TRPS1, NEO1, MDM2, NGF, TRAPPC2L, GLUL, SPOCK1, MECOM, KLF4, SELENON, ITPR3, ADNP, SRD5A2, RBFOX2, DAPK1, OSBP, BAIAP3, KRT6A, UBAP1

Column: oncotarget-07-5909-s002.xlsx-工作表1-Unnamed_2
Caption: trans-acting driver mutational eSNVs significantly correlated with the relative transcript abundances of 1894 genes (**Supplementary Table 1**)
Genes (1875): B4GALT2, PTGR3, LIMA1, SHANK2, MNMIP1, CGB8, STX6, LDHA, SQSTM1, CNIH3, IL15RA, FUT3, TLX1, RXRG, ZG16B, FAXC, KRT20, STON2, KREMEN2, PRPF39, MAGEA4, LY75, EIF5, UBA5, SNX10, PGM1, UGT3A2, TNFRSF10D, TFAP2C, SMAD9, CTDSPL, SYTL3, RBPJ, PKDCC, GM2A, PRF1, OLFML2B, HPSE, DST, NFYA, ADIPOR2, GPR4, OGT, ALG8, STXBP2, ACTA1, CHODL, FOXA3, TRIP10, PIF1, NCOA6, PDCD1, TBX3, UGT1A6, PRSS50, NKAIN1, GJB3, PAPLN, FAM149A, ADAM12, ADAMTS9, DUOX1, AOC2, LRIG3, TTLL9, TMEM107, SLC4A2, ITGB5, SLC43A1, PTPRS, HSPA1A, REXO1, C1QTNF3, BEND5, ZNF646, CD5, ALDH3B2, FBXO27, AZGP1, ERBB2, DEGS2, MYO18B, DNAAF8, SFXN2, SHH, HOXC13, NPHP4, SEMA5A, SERPINE2, CYFIP2, TNFRSF18, KYAT1, PPP1R13L, AQP12A, CFP, ARHGAP18, BCL7B, ZNF114, NIPAL3, FUT4, LYPD2, CCDC154, COL17A1, PGGHG, RALGAPA2, CWF19L1, OTOF, MYEOV, SOX21, SLC25A29, APCDD1L, SYT14, DDX1, RTL8B, MIOX, JHY, HDAC11, RPL34, CR1, SLC35F5, SLC5A5, PAK5, FEZF1, UQCRB, FNTA, CSF2RB, LRCH4, ERLIN1, FHOD1, EFNB1, TP73, ERO1B, GSG1L, TSPAN8, TATDN2, ELN, DZIP1L, RGPD3, RGS4, TSHZ1, SDK2, PA2G4, TCEA2, MMP9, PCYOX1L, ANO7, CAPZB, ABHD16B, MORC2, MUC6, KRT6B, WDR77, C1GALT1C1, OR51E1, KRTDAP, SEC14L1, MMP12, CXCL10, RNF182, NOP53, GLDN, PCDH8, C11orf16, MAGEA10, C1orf198, DIRAS3, TLR9, TSHR, SLC45A4, KRT17, PRPF38B, P2RY6, LAMC3, S100P, ARHGAP39, CCND1, ANGPTL2, NFKBIL1, ARNT2, GPBAR1, MRPL4, VEGFA, PPP1R36, SCAMP5, MMP27, PPWD1, DLX2, SLC35E3, NUCB2, GTF2H2C, PTPRCAP, SFRP4, COL5A2, ARMC1, GJB5, FAM167A, HAP1, RTEL1, FRMPD2, GBP4, WDR62, PIP4K2A, FABP4, DRC5, MUC2, RIN2, SLC38A1, SCGB1D4, OPHN1, SCP2, ABAT, APOBEC3B, TWF2, PABPN1, CITED1, RPL35A, SLAMF8, TNK2, OXR1, CD8A, RASGRP3, IGFL1, CFAP184, TMEM213, ARF6, HOXA5, TINAGL1, CCNJL, CNGA4, MUC7, KRT31, SCTR, CAPN1, NPDC1, IL19, DMAC2, ZNF43, CPNE8, RNF214, CRTAC1, B9D1, MYOC, PKP1, TUBB8, ENOSF1, DYNLRB2, KLHL6, PLSCR1, TEKT3, DNAH12, H2AC25, GOLPH3L, PARM1, EIF3D, PTPRE, DNAI7, GRIN2C, LYSMD1, NR2C1, TAP2, HADHA, LRRC43, SLC16A2, RBM23, ST8SIA4, DDIT4, SEC24D, PIGX, ARHGAP27, FLYWCH2, EEF1D, MTSS1, MAPK8IP3, CDC42BPA, ACAP1, NRG1, HPGD, FRYL, WDR59, TEKT4, PPP1R18, RRP1, INPP5J, MMP20, AK7, FGF5, PHYH, CTSE, NTN4, VNN1, WDR27, LRRC41, XPO7, SOX7, SCN9A, GDPD3, INKA1, TMEM131, SCPEP1, RNF220, PTP4A1, GNG4, ATP2C2, UBN1, SLC26A2, RANBP2, ZNF276, SCO2, COX5A, C1QC, PTPRF, FABP3, CD2, DMRT3, DYNC2I1, COL5A3, MRPS2, CHAT, BMP4, CDC50A, SAMHD1, GUSB, ING4, MST1R, SCN4B, CIB2, LRGUK, ERCC1, NGLY1, IRF6, TMEM184B, DNAJC2, CFAP251, FBXO2, NSD3, ICAM3, LMX1B, UTP20, LCN10, SFTPB, MT4, SLPI, SRSF6, WFDC1, CACNB1, LUC7L, SHOX2, NQO1, TMEM63C, CALML4, DRC9, NRAP, SRSF11, BLVRA, BLMH, TP53BP2, TRMT61B, PTAFR, MTF2, FCHSD1, MFAP5, CD55, PODNL1, MARCO, PDE4A, C22orf15, PRLHR, B3GALT4, PCDH18, RTN4, EMX2, IL17RB, NAE1, ALDH1L2, COL4A3, SFRP2, TFR2, FIBCD1, BEX1, COL28A1, DOCK10, DNAL4, HACL2, HCN4, RPS21, BIRC3, CD19, EMID1, STC1, NRXN3, SRGN, PHEX, TGFBI, RELB, IER5, PTPN1, ADCK2, TMEM59L, SPOCK1, TMEM141, BOK, EMILIN2, EGR3, PTPN7, COXFA4L2, OGFOD2, FANCL, COTL1, DPYSL4, MAGEC2, SAA2, SLC36A2, CFAP107, SCGB1D1, PCDHB8, PRMT1, EDN3, DUSP18, CNIH2, LGR6, SLC5A8, PLAU, NUDCD1, DPP4, FTH1, RELN, ALDH3A1, SFXN4, LHX1, CIBAR2, TMEM132B, NACA, DOP1B, RIPOR3, DNAI3, WAS, CSF3, TMEM151B, TM4SF1, CBX5, CYGB, EPPK1, FAM110B, ARSI, MAT2A, SERAC1, H2BC9, ISLR2, TPST2, TMEM106C, KRT85, LZTS1, PCGF6, PFKFB3, ST3GAL5, ACSL1, ATF4, ABHD16A, PRDM1, TLN2, CRABP2, ZNF324, SLIT2, CYP24A1, SGIP1, PGBD5, DKK1, CD6, MYH7B, SLC26A7, RAB26, USP1, DMXL2, FZD8, CHCHD3, ZCCHC8, MAP3K5, RAB11B, KEAP1, NCOA4, PRND, FCGBP, PTDSS2, SAFB2, CRYAB, SLCO1A2, MED23, ITGB7, SLC12A2, RUFY4, PHKA2, TFPI2, CENATAC, KCNN3, CYB5R1, RASD1, NDRG1, KCNIP1, CHST11, PI3, PON1, DEFA6, ID2, CUL9, SLC43A3, WNT10A, RPL36A, ZDHHC7, KRT27, RNF26, SLC68A1, CD79B, STARD10, WARS1, TAP1, PDGFB, EFNA1, SOHLH1, GADD45G, ACTR6, ITGA4, MPV17L2, CD48, CIMIP1, SETDB1, NR1H3, TAF4B, PDE6G, KIAA0319, CDK3, COL11A2, LGALS1, GPR132, PTPRN, USE1, MSC, KLHL17, PDGFC, PNLDC1, PRPH, ODAD1, CGB7, IRAK2, REN, RASAL3, LRRC55, PSMG4, ITGB6, PRKCG, ARX, CLDN19, ARFRP1, CRYBA4, ZNF343, TMEM176B, FOSL1, NOL3, CD96, AQP6, ACP7, DSC2, GAS2L2, TGM5, FRAS1, MAP2, TFF1, PLA2G6, DEPP1, TMCC2, DYDC2, IGSF3, FNBP4, CSTF1, STOX1, FBLN2, PTPRA, TCERG1, NR1H2, GK5, SLC1A5, PKNOX2, CNFN, KPNA4, CT45A1, DEPDC5, DNAAF11, ZFAND2A, ZNF248, ANKS4B, PLEKHH2, CH25H, PPP1R9B, F7, UTP6, PLA2G12A, WNT6, CCNB2, TKTL1, SAP30, ZC2HC1C, HOXA3, LCK, PAMR1, CWH43, EIF4EBP1, SLC12A3, LIAT1, TRMT11, KIFAP3, SHISA4, ZMYM2, ECHDC3, SLC2A6, RINT1, AKR1B1, AGBL2, SLC18A2, GAL3ST3, BSPRY, ATP2C1, SLC7A3, CYP2J2, RAP1B, SCML1, TTC32, ANPEP, KSR1, FNDC3A, CYP2W1, FBN3, ADH6, SLC10A3, ZRANB2, FAIM2, ITGAM, ACIN1, EFNA3, TMEM237, DNAJC1, RIIAD1, ERN2, PAQR5, DIO2, DKK4, DNER, DCUN1D2, CETP, MBOAT1, MT1M, BPGM, TRA2A, HBA1, NKTR, FREM2, CD164, FAM3B, NEURL3, RPS6KL1, CCDC17, FOXG1, STIMATE, IRS2, GPR68, SEMA3E, L3MBTL3, LHX9, ZFYVE28, PCTP, LDLRAD1, CDH23, KITLG, ANKRD35, ANXA11, POC1B, TCF7, ALOX5, TRIL, SULT2B1, FIS1, SCGB1D2, RHCG, TRIB1, PRMT7, CRYBB2, PPP1R26, ACYP1, MPP2, STPG3, OBSL1, ZNF133, CLCNKB, GPLD1, PILRB, AGBL5, TMEM229B, PLXNA4, CFAP96, SST, KNTC1, ORMDL1, TBCD, ZNF83, SLCO4A1, C2CD4C, PCP4, MMP19, TSNAXIP1, PRODH, HOXA9, IL17RD, BCAT2, HS3ST6, SOX13, MUC21, HAUS5, MMP26, ATP1A4, PRR14, LYPD3, CALCB, FA2H, PLA2G7, EIF3G, MRPS31, DCBLD2, KCNE1, MZT1, TNNT1, ABHD6, CGB2, LRTOMT, MYDGF, SLC4A11, ZNF443, CDK6, PLLP, CDKN2D, TWIST1, LYNX1, TTLL10, SECTM1, PRDX4, MAP3K14, DTX4, IRF1, PADI3, ARL8A, LOXL2, FBRS, IL10, TMEM51, HECW1, PDZK1IP1, GOT2, PDIA2, OR7D4, SLC45A3, ATL2, CA6, DNAJB1, TOP2B, ZNF737, SCG5, CDSN, NBAS, CALML5, KLHDC9, FSD1, SPINK7, KAT2A, CPT1C, AKAP14, RSPH9, DNAAF1, SENP5, AK8, CNTD1, NGFR, RSPH1, ADGRF4, EPHA1, ATG16L2, SDC1, BDNF, IDH3B, HADHB, CXCR5, PPP2R2D, ARFGAP3, GPM6A, PLEK2, MOXD1, NLRP7, MUS81, CYP17A1, CBFA2T2, ZNF683, ZNF385A, FHIT, CYTL1, UNC13D, NAT1, PIP, B3GALNT1, DZANK1, TTC5, PPM1J, ZNF251, C3orf62, RNF121, ATF7IP, TMEM35A, DIPK1C, SAXO4, TUBA3D, PPFIA2, ALK, CAPN6, TAFA2, IL2RG, CARD10, ATP13A4, IL18, SFTPD, PTPN13, GJA5, GPD1, CHST15, SMARCA1, NLRP5, SNRNP70, LDB3, SYBU, VKORC1, ZNF799, KLK13, CD68, GJB6, LRRC4, HOXC10, PMEL, DUSP12, SLC6A14, SCHIP1, EFHB, SPTB, CDA, PRICKLE3, SRGAP1, GRHL3, ABHD15, RDH10, ARHGAP33, C6orf15, LMO3, NOTUM, ANO10, MYO1E, SWI5, MYLK3, BPIFB2, CMBL, DLX3, CSNK1D, HES1, EEF1AKMT2, DKK3, GJB4, JAG2, PEBP4, MAP1LC3B, FAT2, CFAP263, TMEM45A, SLC39A14, TP63, TET1, EMILIN3, BBS5, BOLA3, POMZP3, COL23A1, CHST14, CHST1, MUC13, ACAD11, SULF1, LIPH, SLC38A4, ATP2A3, ALOX15, GRIA2, RNF39, RHEB, PCDHAC2, BAIAP2L2, PTPRK, OSCP1, KRT75, SIAH3, MRPL49, TAF1C, LY6E, IGSF1, FAM216B, IRF8, PIK3AP1, CEMIP2, FRZB, TPPP3, YTHDC2, MBIP, VWA2, CA9, ADAMTS6, BDH1, COPG2, RTL1, AMBP, UPP1, TTC29, ERO1A, YWHAQ, TNNC2, ADGRF1, DTHD1, KBTBD4, HSD11B2, SLC10A4, CASP4, TRPC6, TBL1XR1, MCM5, HPR, ZNF253, HACD1, NLRP2, PCDHB10, GSTM2, APOL1, AIP, ADAMTS19, PDGFA, RPS4X, RPGRIP1L, C11orf71, CIMIP6, KIAA0513, TMEM14C, MFSD6L, HUNK, PIR, NHLRC4, ABHD8, TGM1, HOXB8, BMP2, PTPN12, KLK12, EXOSC9, GREM2, ITPR2, FAN1, CDK5RAP3, GLYCTK, CGB1, GMPR, MRC2, SLC23A1, POMC, CD38, AGAP3, CD164L2, TLL2, IL1B, PTPN5, FOXRED2, EFCAB6, LYRM4, LRRC73, DNAH1, CCDC13, CA14, PCDHB15, ZDHHC9, TCEAL9, PCK1, VCX, ARL16, MSH5, GLB1, HSF4, MPHOSPH10, SPAG4, NDFIP2, RBM5, KCNC4, ADAM23, SQOR, OTX1, FAM47E, EEF1A2, NACA2, THOC5, MDM4, SASH3, MPPE1, KLK6, PDK4, MTA3, COBLL1, CREM, PLIN3, SNRNP200, ALPK2, ABHD2, CDHR1, SLC26A9, CYP4F3, CILP2, SYT8, SYNE2, ANGEL1, SCUBE2, LDHD, BGN, NDUFV1, AQP12B, CHST6, ARMH4, SALL3, RTN1, LRRC17, ATG9B, PLAT, MEGF6, PIM3, COL9A1, CAPN9, CASKIN1, TMCC3, CCDC24, SUB1, PCYT1B, DTX1, SPACA9, SPATS1, ZNF195, SGK3, DRC10, SERPINB5, DZIP3, NUPR1, CHRNB1, BMX, WRN, UQCRFS1, ATP8A1, NME5, WNT10B, SHC1, FCHO1, LRRC3B, MUC4, GFRA3, CDH17, VARS2, EDN2, MELTF, RARB, IKZF1, MVP, CAMP, DNAL1, PLCG2, SPAG6, ZNF761, RPL14, SPP1, LGALS3, ADGRG6, AKR1C2, KLHL1, KRT15, NTNG2, SPHK1, AXIN2, PTCH1, TACR2, ADAM28, ERI1, COL6A3, PAGE2, RHOBTB3, STAB1, SAA1, SETD1A, ANKRD1, DPT, TMEM67, MEST, CDHR4, RAB3B, GALNT9, PSMC4, ATP6V1B2, OSGIN2, ARL2, KCTD11, SHPK, ALS2CL, ETV1, CCL18, FGFRL1, SCGB2A2, PRPF40B, FOXI1, LARP6, CARMIL2, TPP2, HAX1, NELL1, SPIB, PAGE1, CBARP, PDLIM4, PLPPR3, GOLGA7B, CDK20, WNT5A, TCF12, CDH18, DLX1, TRPS1, PI4KB, MED12L, WNT16, MYOM3, IGFBP1, GET1, QPCT, DAPL1, HPS3, SGK1, PTGES2, ZFAND6, TMEM231, EHHADH, MFSD2A, IQCB1, TRAPPC6B, C1RL, WSCD2, PAX9, SGMS1, MDH1B, PEG10, C1orf74, TIA1, SLURP1, AMN1, CRABP1, PPP2R2C, IFT172, CHGA, VWA5B2, TMEM119, RPS6KA4, ICAM1, PFKFB4, LIM2, ARSJ, ANKRD45, WNK2, HAPLN1, PCDHB7, KIAA0930, APLP1, ZMYND10, SRD5A2, DDIT4L, RASEF, KREMEN1, GPT, PRNP, DLK2, TUBGCP4, CRB2, SLC25A4, PYROXD2, CCNE2, ENO2, NOD1, WIPF1, TYMP, PSMB3, RBM25, SRSF1, KLK10, SLC47A1, SLC25A27, TARBP1, RHOU, SALL1, BAG3, EGFLAM, LRTM2, WNT5B, GRB14, IYD, CPNE4, ODAD3, SLC1A3, NPC1L1, AMOTL1, CCDC40, NMB, TMT1B, KIF3A, ITIH2, ADAT2, DRG2, SEMA3C, MLF1, B3GNT2, OSBPL3, SYNGR3, HBA2, USP14, GINS3, RNF135, ALDOC, STAG3, TRIM15, CLTCL1, FXYD2, TOLLIP, THUMPD2, ALDH1L1, DROSHA, ANKRD52, TTC12, TDRD9, TRIM31, SLC36A4, LRRC36, MARK1, SLC38A5, SLC11A1, GTF2H5, SLC22A16, EPHX3, EFHC2, CTNS, MARCHF10, FAP, NCOR2, CCL22, UGT1A9, F2, EDAR, SLC7A4, TAFA5, HPS4, FMN2, NRSN2, C16orf89, HMCN1, DISP3, GGT1, ALOX12, TXNDC11, HNRNPH3, ACCS, CEP126, OSCAR, CBR1, NAXD, ADAMDEC1, MMP17, USP21, GATA2, RNF114, GLT8D1, KAT8, ENTREP1, WFS1, CFAP161, GRIA4, CA4, TRIM45, SPATA17, MED16, HTR3A, ANKRD13A, RPTOR, UBE2D2, FBXL12, TOP3A, MCOLN3, SLC7A5, LIF, ISYNA1, METTL27, LPCAT1, ITGA1, EFR3B, SNX9, PHTF2, CTC1, SH3GL2, HBB, GCNT3, GPR155, EDN1, ALDH4A1, BMP6, UGGT2, MEX3B, FGF12, CNTN1, TP53AIP1, PLPPR4, PRR22, ZNF714, SYCE1, ASXL3, TIAM2, FTCD, PRPF4, SLCO4C1, TFF2, INSIG1, CHAC1, SMOC1, ANK3, SACK1A, SPEF1, SDR16C5, IGF2BP1, CYFIP1, VAPB, SLC6A13, AKR1B10, DSG3, NCCRP1, ME3, QSOX2, ARRDC2, FGF23, TIMM44, HNRNPH2, CARTPT, CST6, MMP25, ABCB6, ADNP, PHLDA2, WDR72, MYCBPAP, AMN, MCUB, MPI, LFNG, RNASE1, TYRP1, HNRNPA1L2, PSMD11, TUBG2, SLAMF7, TMOD1, TG, OSR1, ACADS, CORO1A, ESRRG, CHEK2, SPOCD1, MLLT11, DPPA2, MAP3K15, CLK1, BCL11B, SERPINB9, SINHCAF, ITIH5, LPCAT3, PTPRJ, ADAMTS15, KCNK12, TRNAU1AP, SRCAP, RAP1GAP2, TMLHE, TXLNA, ANKS3, PPARG, KRT6A, INPP5K, RTN4RL1, MT2A, ALKBH4, CD3E, DNAH9, PKNOX1, PUF60, TNFRSF19, TMEM268, GPATCH2, NTRK2, MACROD2, UBL5, FBXO8, RIN1, PCOLCE, TRIM36, COL13A1, SLC26A4, TPD52L1, SLC46A2, CACNA1I, PFDN2, MUC20, IL13RA2, REG1A, CCR7, CAND1, ZNF770, MZB1, MMP2, ADORA2A, RFLNA, GSTM1, LRRC56, APLP2, CMPK1, LAG3, FCMR, LCN15, USP2, ALPP, F3, MSX2, PMP22, RAC2, RPL24, PDE4B, TMEM154, DRC4, GABBR2, DFFB, NPR3, TESC, MYL11, ASCL1, COMP, CD79A, EIF1, POLA2, AHCYL2, HCK, TOX2, AIM2, SERPINA3, CCDC33, BAG5, FBLIM1, PPFIA4, NKG7, TCN1, KRT16, TMEM209, RAB36, DNMT3B, SERPINE1, ALDH2, TSKU, SLC25A36, IVNS1ABP, KAZALD1, SSTR2, TMEM86A, SP7, ZNF709, SERPINA5, SYNDIG1L, TOGARAM2, TRPV6, SLC38A10, LSAMP, GPR63, UGT3A1, GARIN5A, SLC4A8, ZNF44, DEDD, L1TD1, RND2, PLCH2, PPOX, RNASE7, FAM171B, APOC1, CNTN5, CCL5, HS3ST3B1, SEC14L2, ITLN1, TNFAIP3, TMEM190, ZDHHC1, CALCA, UCMA, ZMPSTE24, ATG4D, RAD23B, SPRY2, AIFM2, EBI3, S1PR5, CCDC60, PLEKHF1, FYB1, CABCOCO1, CRH, KCNJ5, VGLL1, TRMT9B, SLC30A2, INTU, IFRD1, CUBN, SPINK5, SEZ6L2, COBL, VSIG8, GPX3, PLEKHO1, P3H2, RAPGEF3, BEX5, EXOG, PADI1, CASTOR1, MBD6, MMAB, UMODL1, PSCA, ELFN1, FAM120AOS, KIRREL3, TGFA, CCDC81, NMU, SLC14A1, NEIL1, RPL17, LRRC23, CRLF1, WWC2, CPN1, TOP1, LTK, AGRN, GBE1, RPF2, TNN, CYREN, KIAA1210, INTS8, GRB7, GRM3, CCNL2, CREB3L1, CASP10, TIPE1, PLA2G4F, NPY1R, ANO9, FABP6, TP53, PCSK5, MAGEA8, RIBC1, SEMA3A, ZP3, SELENOT, ABCB4, SLC18A3, ARHGDIB, CEP44, ISL2, MS4A1, KIAA0040, CPAP, CBX4, CIMIP5, C1QB, SMS, DIP2C, PML, TULP3, NUP42, MARCHF6, SPTBN5, HS3ST3A1, MAN2C1, HSPA2, APOBEC4, HAS3, ABHD5, DNAJC8, KATNB1, BAIAP3, ADH1C, ITPRID2, ABHD3, SPRING1, PAG1, CAPN5, RABGGTA, ELF5, KLHDC10, MYO1G, CRYL1, TM4SF4, CD109, GMFG, NDUFA9, RHBDF2, NT5DC2, IFT70A, RIMKLB, APOL2, HSPA6, SLC17A8, ODAD2, CEACAM6, CYRIB, STK32B, FERMT1, TNKS, L3MBTL1, S100A9, SRPX2, SUMO3, SMYD3, RPL11, PRDM16, NMNAT2, ATP8B3, CFAP157, ZNF768, POLB, ATMIN, TMEM94, POP4, LRRC15, ANKMY1, COL2A1, CD37, GALNT7, TMEM79, IL27RA, TNFRSF11B, PTPRO, NRBP2, DNAAF2, PITX2, SALL2, GGCX, MYBPC2, TCHH, DRC8, HK3, RGS1, CCNL1, MIDN, RRM1, VNN2, MTFR1, RNF43, ALOX5AP, MAGEC1, PAPOLA, ITGAE, RRP9, FGF11, PLEKHG4, ACOT2, POU2AF1, CPNE1, POU2F3, ODAD4, CTSC, FOXB1, ZNF250, ZNF629, ABI3BP, HVCN1, SNX15, TSEN54, MDFI, TAOK3, HOXA7, PITPNB, VSTM2A, TCL1A, DMKN, AHR, AGA, CALHM6, DEFA5, DNAH10, BATF, ARC, FHAD1, SEMA6C, ARHGEF3, CALB2, IGF1, CYP2S1, AQP4, DARS1, PAX2, SIGLEC10, SOSTDC1, SUSD1, TLE2, SPSB1, CYCS, SSBP4, H4C8, PREX2, IQCN, ULK4, PTGES, PIH1D2, CDHR3, PCDH10, TSPAN7, STX16, KDM3A, SPNS2, S100A8, NKD1, PZP, CXCR6, GPR35, PLA1A, HAVCR1, RGMB, FASTKD1, SLITRK6, C1QA, ATP12A, VAV1, PYGB, BCAS1, OLFM4, RGPD5, CFAP206, DUSP7, NCDN, KCNS1, SAP130, MATN3, ZNF682, CDCA2, RAB5A, MAD1L1, FABP7, APBB3, B4GALNT1, CHL1, IKBKB, SLC7A1, CXCR3, ATP4B, GOLGB1, LRRC71, STAC2, TSSC4, SEMA4C, MRPL12, ISM1, FTL, MAPRE3, CCNE1, LRRN1, H3C4, FSTL4, RNF217, SLC25A11, PABIR3, APOE, INPP5E, GTF3C5, CCR5, PHF21B, FLRT3, PYGL, SLC27A3, SLC15A1, OPRK1, ZNF300, FMO3, BEST4, AGER, PITX1, EPHA4, SERPINA11, FDX2, TUBA3E, CYS1, ELMOD3, ARID3A, PABIR2, PCDH7, RSPO4, LY6D, TBX5, EIF4ENIF1, CA10, ATP6V0A4, CXCL3, CPD, GTSF1, RSPH4A, PTGS2, SERGEF, TPRKB, TBX2, CCDC146, HR, MALT1, TBX1, RAMP3, UACA, PTGS1, TMEM200C, TRIB2, KRT14, SLC38A3, TLX3, CAPZA2, ZBTB35, AMBN, MPPED1, PGP, PCDHB13, CELSR2, IL17B, LPO, UNC5C, PIM1, ULK3, GAL, CHI3L2, AFF2, SPAG8, TBR1, ATOSB, NCKAP1L, MYG1, GRIK4, FGF17, CIMIP2B, ZNF700, ALOX15B, MMP3, TYMS, ATP1A2, CHST9, FAM162A
